Paper: PMC8695213
Gene lists read by software from the paper's tables and supplementary files (Rummagene). Names were converted to human gene symbols, whatever the organism studied; row order is not kept.

Column: RA-011-D0RA09606G.nxml--Code
Caption: gelatin to stabilizer mass ratio and solvent to non-solvent ratio. The data listed in **Table 3**  Composition, encapsulation efficiencies, particle size and zeta potential values of gelatin nanoparticulate formulationsPoloxamer 407 (g)G1G2G3G4G5G6G7G8G9G10G11G12
Genes (7): BAG6 C6orf47 CLIC1 GPANK1 MSH5 PRB3 WHR1
